Paper: PMC10937189
Gene lists read by software from the paper's tables and supplementary files (Rummagene). Names were converted to human gene symbols, whatever the organism studied; row order is not kept.

Column: JCB_202401057_TableS1.xlsx-Sheet1-gene
Genes (69): ALCAM, CDH1, CDH10, CDH11, CDH12, CDH13, CDH15, CDH16, CDH17, CDH18, CDH19, CDH2, CDH20, CDH22, CDH23, CDH24, CDH26, CDH3, CDH4, CDH5, CDH6, CDH7, CDH8, CDH9, EFNA1, EFNA2, EFNA3, EFNA4, EFNA5, EFNB1, EFNB2, EFNB3, EPHA1, EPHA10, EPHA2, EPHA3, EPHA4, EPHA5, EPHA6, EPHA7, EPHA8, EPHB1, EPHB2, EPHB3, EPHB4, EPHB6, GJA1, HEPACAM2, JAM2, JAM3, L1CAM, MCAM, NCAM1, NCAM2, NECTIN1, NECTIN2, NECTIN3, NECTIN4, ROBO1, ROBO2, ROBO3, ROBO4, SLIT1, SLIT2, SLIT3, TJP1, TJP2, TJP3, VCAM1
